Paper: PMC8212539
Gene lists read by software from the paper's tables and supplementary files (Rummagene). Names were converted to human gene symbols, whatever the organism studied; row order is not kept.

Column: 12864_2021_7804_MOESM1_ESM.csv--gene
Caption: sites with no short-read sequence coverage in the BEF2 parental cell line (n = **1**)  Additional file 1: Table S1 Predicted and candidate off-target mutations
Genes (45): ATRNL1 NAA35 FMN1 ASTN2 ATP9B ANO9 DLG2 LRP1B WDR70 MYO18B TEPSIN LUZP2 TLDC2 DNAH3 OCLN PCP4 TBC1D5 DISP2 CPS1 SCN11A BBOX1 NCLN PRKCB DOK5 SH2D4A MRPS25 FSTL5 PKHD1 TBX3 AGTPBP1 CTNNA2 RBM17 MYO6 RPTOR POLR3G PMEL PCSK5 SENP7 PPA2 FSTL4 TBC1D1 ROR2 SCN9A KIF6 CTNND2
